Paper: PMC8299055
Gene lists read by software from the paper's tables and supplementary files (Rummagene). Names were converted to human gene symbols, whatever the organism studied; row order is not kept.

Column: fvets-08-637707.nxml--Gene
Caption: BLAST and compared to the GenBank database (http://blast.ncbi.nlm.nih.gov/blast.cgi). The primer sequences are shown in **Table 1**  The list of primer sequencesACTBPTGS1PTGS2TLR4VEGFACCN2IGF1RTGFB1TGFB3
Genes (9): VEGFA TGFB1 TLR4 ACTB PTGS1 TGFB3 IGF1R PTGS2 CCN2
